Paper: PMC4198701
Source: Rummagene, which extracts columns of genes from supplementary tables. Genes are given as human symbols even where the study used another organism, and not in the table's order.

Column: 12931_2014_127_MOESM1_ESM.docx-2-Biomarker_abbreviation
Genes (99): LTF, IL7, SERPINA1, IL1A, S100B, IFNG, CXCL10, SOD1, MMP3, AXL, GC, CCL22, IL3, TNF, CCL20, IL4, CDH1, IL2, CCL11, IL13, DCN, CSTB, HSPD1, SERPINA3, SHBG, MB, NGF, LTA, CHGA, IL12B, MICA, TIMP2, CCL24, CCL23, CCL18, TIMP1, CCL16, CSF2, IL17A, IL15, IL18BP, IL1RN, CRP, SPINK1, CEACAM1, VWF, VEGFA, IL23A, FAS, CXCL9, CCL3, CCL13, SERPINE1, CCL2, SFTPD, ANGPT1, TNFRSF1B, HGF, IL6, IL10, A2M, SELE, IL2RA, SORT1, TNFRSF1A, SLPI, F7, CCL4, ICAM1, CXCL8, PECAM1, THBD, CDH13, IL6R, OLR1, TNFRSF10C, CCL5, CCL8, LPA, KITLG, VCAM1, SERPINA7, HP, CA9, BDNF, TNFRSF11B, CXCL5, APCS, C3, B2M, MMP9, APOA4, IL5, KIT, IL1B, IL16, IL18, MDK, NRCAM

Column: 12931_2014_Article_127.nxml--Unnamed_0
Genes (19): SFTPD, ADIPOQ, ICAM1, MB, CDH13, IL2RA, SERPINA7, TNFRSF11B, FAS, SORT1, CCL2, AXL, FEV, SOD1, CDH1, CCL13, NRCAM, CCL8, CXCL10
